Gene lists read by software from the paper's tables and supplementary files (Rummagene). Names were converted to human gene symbols, whatever the organism studied; row order is not kept.

Genes (5): RPS13, RPS15, RPS16, RPS17, RPS18
Column: OBR-27-e70123-s001.pdf-56-Unnamed_0

Genes (8): RPS19, RPS20, RPS21, RPS23, RPS24, RPS25, RPS26, RPS27
Column: OBR-27-e70123-s001.pdf-57-Unnamed_0

Genes (8): RPS13, RPS15, RPS16, RPS17, RPS18, RPS19, RPS20, RPS21
Column: OBR-27-e70123-s001.pdf-66-Unnamed_0

Genes (7): RPS23, RPS24, RPS25, RPS26, RPS27, RPS28, RPS29
Column: OBR-27-e70123-s001.pdf-67-Unnamed_0

Paper: PMC13551408
